Source: Rummagene, which extracts columns of genes from supplementary tables. Genes are given as human symbols even where the study used another organism, and not in the table's order.

Genes (18): ABCC5, ABCG2, CCL18, ATF4, ABCB1, ALDH1A1, ABCC4, TNF, FAP, ABCC1, HGF, MMP9, ABCC2, ABCC3, MMP2, IL6, FGF2, GAPDH
Column: 41419_2021_3574_MOESM6_ESM.docx-0-Gene
Caption: manufacturer’s instructions. All primer sequences for the qRT-PCR assay were listed in Supplemental Table **1**  Table S1

Paper: PMC8007632
